Gene lists read by software from the paper's tables and supplementary files (Rummagene). Names were converted to human gene symbols, whatever the organism studied; row order is not kept.

Genes (2013): AADAT, AAK1, AASS, ABAT, ABCA1, ABCA4, ABCA6, ABCC12, ABCC2, ABCC4, ABCC8, ABCC9, ABCD3, ABCE1, ABCG1, ABCG4, ABHD14B, ABI1, ABI3BP, ACAA2, ACADM, ACADVL, ACAP1, ACCS, ACOT12, ACOT4, ACOX1, ACOX3, ACOXL, ACP2, ACSM3, ACTMAP, ACTR3C, ACVR1C, ACY3, ADAM19, ADAM29, ADAMTS14, ADAMTS20, ADAMTS5, ADAMTS6, ADCY3, ADD1, ADGRB2, ADGRD2, ADGRG2, ADGRL1, ADH1B, ADH7, ADK, ADPRH, ADRA2B, ADSS2, AGBL2, AGFG2, AGPAT4, AGRN, AHCY, AIP, AKAP13, AKAP4, AKR1E2, ALDH16A1, ALDH3A2, ALDH5A1, ALDOA, ALG12, ALG8, ALOX15, ALOX15B, AMELX, AMFR, AMPD1, AMY1A, ANAPC1, ANAPC4, ANGEL1, ANK2, ANKRD10, ANP32D, ANXA2, AOC2, AOC3, AP4S1, APH1A, APH1B, APMAP, APOBEC1, APOBEC3A, APOL1, APOL3, APOOL, APRT, AQP10, AQP11, AQP12B, ARCN1, ARFRP1, ARG2, ARGFX, ARHGAP24, ARHGAP30, ARHGEF11, ARHGEF17, ARHGEF33, ARL13B, ARL4C, ARL5A, ARL6IP4, ARL6IP5, ARMC1, ARMC8, ARPC2, ARRB2, ARSA, ARSD, ASB12, ASB17, ASB2, ASCC3, ASH2L, ASIC3, ASPH, ASPM, ASPNAT, ATAD3B, ATAD5, ATF5, ATG2B, ATG7, ATM, ATOH1, ATOH8, ATP11A, ATP11C, ATP2B3, ATP5F1A, ATP5IF1, ATP5MJ, ATP5PB, ATP6AP1, ATP6V0E1, ATP7A, ATR, AUNIP, AVPR2, AZU1, B3GLCT, B3GNT7, B4GALT6, B9D1, BAAT, BAHCC1, BAHD1, BAP1, BARD1, BARX2, BATF3, BBOX1, BBS4, BCAR1, BCAR3, BCAS2, BCL2, BCL2L1, BCL2L13, BCL6, BCO1, BEND7, BEST3, BEX3, BHMT, BHMT2, BIN2, BIRC6, BLM, BMP3, BMPR1A, BNIP3, BOLA1, BORCS6, BPIFA1, BPIFB1, BPIFB4, BPNT1, BPY2, BRAF, BRINP3, BRIP1, BSDC1, BTBD2, BTN3A2, BTNL8, BUD31, BZW1, C11orf87, C16orf54, C16orf90, C19orf25, C1D, C1QL4, C1QTNF3, C1QTNF7, C1orf198, C1orf50, C1orf74, C3orf52, C8orf34, CA11, CA4, CABYR, CACNA1G, CACNB3, CACNG3, CADM3, CALHM6, CALM1, CALR, CALR3, CAMKV, CAPG, CAPN3, CAPN7, CAPNS1, CASR, CASZ1, CAV1, CBX7, CCDC134, CCDC18, CCDC34, CCDC51, CCDC7, CCDC74B, CCDC80, CCDC9, CCL1, CCL15, CCL21, CCL22, CCL3L1, CCN1, CCN5, CCNB1, CCNK, CCNO, CCNT1, CCR2, CCT3, CCT6A, CCT6B, CD163L1, CD244, CD47, CD5, CD53, CDA, CDC26, CDC27, CDC40, CDC5L, CDCA8, CDH26, CDH8, CDHR2, CDK18, CDK2, CDK4, CDK5R2, CDK5RAP2, CDKL2, CDKN2A, CDT1, CDX1, CEL, CELA3B, CELF2, CENPE, CENPK, CENPO, CENPT, CEP135, CEP192, CEP89, CEP97, CERCAM, CES4A, CETN1, CFAP251, CFB, CFDP1, CFL2, CFLAR, CFTR, CGNL1, CGRRF1, CHAT, CHCHD4, CHDH, CHERP, CHMP2B, CHMP4B, CHN2, CHRAC1, CHRDL1, CHRNA10, CHRNA6, CHRNA7, CHRND, CHST1, CHST10, CHST2, CHST6, CIAPIN1, CIBAR2, CIMAP2, CIMIP1, CIMIP2B, CIT, CIZ1, CKAP5, CKM, CKMT2, CKS1B, CLCN7, CLCNKB, CLDND1, CLEC17A, CLEC18A, CLEC18C, CLIC2, CLK3, CLP1, CLPTM1, CLSTN3, CMBL, CMPK2, CMSS1, CMTM1, CNFN, CNGB1, CNN2, CNOT9, CNP, CNTNAP3, CNTNAP5, COA7, COG2, COG7, COL4A4, COL6A2, COL9A3, COLEC10, COMMD8, COMP, COMT, COPA, COPB2, CORO1C, CORO2B, COTL1, COX10, COX4I2, COX7A1, COX7A2L, CPA2, CPQ, CPT1A, CPVL, CRB1, CRB3, CRLS1, CRMP1, CRTAC1, CRTC3, CRYAA, CRYBB3, CSGALNACT2, CSN3, CST7, CTAG1B, CTBP1, CTCFL, CTLA4, CTNNA3, CTNNBL1, CTPS1, CTRC, CTRL, CTSC, CTSK, CUBN, CUL2, CUL7, CUX2, CWC27, CXXC5, CYB5R2, CYB5R3, CYP21A2, CYP26A1, CYP2A7, CYP2C18, CYP2C9, CYP2W1, CYP4F12, CYP4F22, CYP51A1, CYP7B1, CYTL1, CZIB, D2HGDH, DAB2IP, DAO, DAZAP2, DBNL, DCHS2, DCLK2, DCLRE1C, DDHD2, DDRGK1, DDX1, DDX17, DDX39A, DDX4, DDX50, DDX59, DEFA5, DEFB124, DEFB4A, DENND3, DEPDC7, DESI2, DGCR6L, DGKI, DGKZ, DHFR2, DIRAS1, DIRAS3, DISC1, DLD, DLG1, DLGAP1, DLL4, DLX4, DLX5, DMAP1, DMPK, DMRTA1, DMRTB1, DMRTC1, DNAH6, DNAI2, DNAI3, DNAJB13, DNAJC5B, DNAJC8, DNAL4, DNASE1, DNM1L, DNMT1, DOCK7, DOK2, DPEP3, DPP10, DPY30, DRD1, DSE, DUOX2, DUSP19, DUSP8, DUSP9, DVL1, DVL2, DYDC2, DYM, DYNC1H1, DYNC1I1, DYNC1I2, DYNC1LI2, DYNC2H1, DYNLRB1, DZANK1, E2F8, ECEL1, ECH1, ECHDC2, ECI1, EDNRA, EED, EEF1A1, EEPD1, EFEMP1, EFNA2, EFR3A, EFTUD2, EGFL6, EGFL7, EGLN2, EIF2AK2, EIF2AK3, EIF2B2, EIF2B5, EIF3D, EIF3E, EIF3F, EIF3G, EIF4A3, EIF4G2, EIF4G3, EIF5A, ELK1, ELL, ELMO2, ELOC, ELOVL3, ELOVL4, EMILIN2, EML3, EMX1, EN1, ENAM, ENOX2, ENTPD2, ENTPD3, ENTPD7, EP300, EPB42, EPHA10, EPHB1, EPOR, ERBB3, ERC1, ERCC8, ERMAP, ERP27, ESYT2, ETNPPL, ETV6, EVPL, EXOC2, EXOC6B, EXOSC10, EXOSC2, EXT1, EZR, F11R, F13A1, FABP3, FADS2, FAM110D, FAM156A, FAM167A, FAM167B, FAM169A, FAM177B, FAM181A, FAM234A, FAM47B, FAM90A1, FANCC, FANCE, FAP, FAT4, FBLN2, FBLN5, FBXL6, FBXO33, FBXW4, FCAR, FCER1G, FCGR2A, FDFT1, FDXR, FEM1A, FEM1B, FER, FFAR2, FGB, FGF1, FGF7, FGFR1OP2, FGFR2, FGFR3, FGL2, FHL5, FIBCD1, FIGNL1, FKBP2, FKBP4, FKBP8, FKBP9, FNDC1, FNDC5, FOSL2, FOXE3, FRAS1, FRMPD1, FSCN3, FTH1, FTL, FTSJ1, FUT5, FUZ, FXYD2, FXYD7, FYCO1, FYTTD1, FZD8, FZD9, G0S2, G6PC1, GABRA6, GABRB2, GABRE, GABRR1, GABRR2, GAD1, GAGE1, GAL3ST2, GALM, GALNT3, GALR2, GALR3, GANAB, GANC, GAPVD1, GAR1, GARIN2, GASK1A, GATA1, GDF9, GDI1, GDPD1, GDPD2, GDPD3, GEMIN7, GET3, GGH, GHRL, GJC3, GKAP1, GLB1L2, GLCCI1, GLG1, GLI2, GLI3, GLRX, GLT1D1, GMPPA, GMPPB, GNAS, GNB1, GNB1L, GNG3, GNRH2, GOLGA4, GOLGA6C, GOLGA6D, GOLGA8B, GOLGA8J, GON4L, GOSR2, GOT1L1, GPA33, GPATCH2, GPHRB, GPR108, GPR137, GPR152, GPR158, GPR174, GPR19, GPR31, GPR35, GPR37, GPR55, GPR63, GPR83, GPR88, GPRC5A, GPRC5C, GPRIN1, GREB1, GREB1L, GRHL3, GRIK2, GRK2, GRM3, GRM6, GRM7, GRWD1, GSDME, GSTM4, GSTM5, GSTP1, GTF2A2, GTF2E1, GTF2IRD2, GTF3C1, GTPBP10, GTSF1L, GUCA1C, GUCA2A, GUCY1A1, GULP1, GZMA, H1-0, H2AC14, H2AC25, H2AZ2, H2BC18, H2BC5, HAAO, HACD3, HAPLN1, HAPSTR1, HAS1, HASPIN, HAUS4, HBQ1, HCK, HDX, HECTD3, HECTD4, HECW2, HEMK2, HEPACAM2, HEXIM2, HGFAC, HHLA2, HIGD1A, HIGD2A, HINT1, HLA-C, HLA-DRA, HLCS, HMG20B, HMGB4, HMGN2, HMX2, HNRNPA1L2, HNRNPA3, HNRNPU, HOMER1, HOOK3, HOXD13, HPCA, HS6ST2, HSD11B2, HSD17B14, HSD17B6, HSD3B7, HSDL2, HSF1, HSFX2, HSFY1, HSPA4L, HSPB9, HSPG2, HTR1B, HTR2A, HTR3A, HTR3B, IARS1, IBSP, ICAM3, ICE2, IDH1, IDI1, IDO2, IFI16, IFI6, IFNA7, IFNAR2, IFNK, IFNL2, IFNW1, IFT122, IGF1, IGF2R, IGFN1, IGIP, IGLL1, IGSF10, IK, IKZF5, IL12RB2, IL13RA1, IL17C, IL18RAP, IL1R1, IL22RA1, IL23R, IL33R, IL36R, IL6R, IMP4, INCENP, INHBA, INHBB, INPP4A, INPP5A, INPP5D, INTS5, INTS7, IPO8, IQCC, IRF8, ITGA11, ITGA3, ITGB1, ITLN1, ITPKB, ITPR1, IVL, JAG2, JAK1, JMJD4, KALRN, KANSL1, KAT2A, KAT2B, KAT6B, KAT7, KBTBD8, KCNA2, KCNE1, KCNG1, KCNH3, KCNH4, KCNJ6, KCNK12, KCNK17, KCNMB3, KCNN1, KCNN4, KCNQ3, KCTD19, KCTD4, KDM5C, KIAA1958, KIF13A, KIF13B, KIF18B, KIF1C, KIF21B, KIF2A, KIF3A, KIF4A, KIF5A, KIF7, KIF9, KIR2DL1, KIR2DL4, KIR2DS4, KLC2, KLHL11, KLHL29, KLHL5, KLK1, KLK11, KLK2, KLK5, KLKB1, KLRC4, KLRF1, KMO, KMT2C, KNSTRN, KPLCE, KPNB1, KRABD4, KRT32, KRT39, KRT76, KRT79, KRTAP10-6, KRTAP19-5, KRTAP19-6, KRTAP4-1, KRTAP4-3, KRTAP4-4, KRTAP4-9, KRTAP6-2, KRTAP8-1, KRTAP9-3, KY, LAIR1, LAMC1, LAMTOR3, LAMTOR4, LAPTM4A, LARP7, LBX2, LCE5A, LCK, LDAH, LDB1, LDHB, LDHC, LEPROT, LGALS9B, LGI1, LGR4, LGR6, LHFPL1, LHFPL6, LHPP, LILRB2, LILRB5, LIMCH1, LIMD1, LINGO1, LIX1, LMAN2, LMF2, LMX1B, LNX1, LPIN1, LPIN2, LRIG3, LRP1, LRP10, LRP5, LRRC14B, LRRC39, LRRC45, LRRC52, LRTM1, LRTM2, LSM2, LSM4, LSM6, LTB4R, LTBR, LTK, LTO1, LY6G6F, LY86, LYG1, MAB21L3, MAFG, MAFK, MAGEA4, MAGEE1, MAGI3, MAGOH, MAN1B1, MAN2C1, MAP2K4, MAP3K2, MAP3K20, MAP3K3, MAP6, MAP7D1, MAPDA, MAPK1IP1L, MAPKAPK3, MARCHF2, MARCO, MARK2, MAST2, MATCAP1, MC5R, MCM9, MCPH1, MCUR1, MDH2, ME3, MED12L, MED27, MEFV, MEN1, METTL25B, METTL27, MFAP1, MGA, MGAT4C, MGST2, MIA3, MICALL2, MID1IP1, MID2, MIF4GD, MLST8, MMS22L, MMUT, MND1, MNT, MOB4, MOG, MOGAT1, MORN4, MOSPD3, MPHOSPH6, MRGPRE, MRGPRX2, MRM2, MRPL36, MRPL49, MRPL50, MRTFB, MS4A8, MSH4, MSI2, MSTO1, MT-CO1, MT-ND3, MT1G, MT2A, MTA2, MTAP, MTF1, MTFR2, MTG2, MTHFD1, MTHFR, MTMR14, MTRF1, MUC5B, MVB12A, MXRA8, MYEOV, MYL12A, MYL12B, MYL6B, MYLIP, MYO18A, MYOM2, MYORG, N4BP3, NAA10, NAA20, NAA25, NAA30, NAA60, NACC2, NAGS, NAP1L3, NAT1, NAV2, NBEAL2, NBPF4, NCK2, NCKAP1, NCLN, NCOA2, NCOA6, NCR1, NCR2, NCS1, NDE1, NDFIP1, NDUFAF4, NDUFB10, NDUFB3, NDUFB9, NDUFS5, NECTIN4, NEIL3, NEK10, NEK2, NEK9, NELFE, NEMP1, NETO2, NEURL1, NEUROD1, NFATC4, NFKB1, NFKBIB, NFKBIE, NGFR, NHERF2, NIPA2, NKAIN2, NKTR, NKX2-1, NKX6-2, NLGN4Y, NLRP12, NME3, NMNAT1, NMRAL1, NMUR2, NNT, NOG, NOLC1, NOS1AP, NOSIP, NOX4, NPHS2, NPM1, NPM3, NPTX1, NPTX2, NPTXR, NR0B2, NR2E3, NR3C2, NR5A1, NRBP1, NRCAM, NRIP2, NRL, NRSN2, NSFL1C, NSUN3, NT5C2, NTMT1, NTN5, NUDC, NUDCD3, NUDT14, NUDT5, NUF2, NUP107, NUP214, NUP54, NUP93, NUTM2G, NXF1, NXF3, NXPH4, OAT, OGG1, OIP5, OLAH, OLFML3, OLIG3, OLR1, OMG, OPN4, OPRD1, OR10A4, OR10A6, OR10H3, OR10J5, OR10Z1, OR13C3, OR14J1, OR1E2, OR2A2, OR2AT4, OR2F2, OR2L3, OR2T8, OR3A2, OR4C46, OR4F17, OR4F21, OR4M1, OR51E2, OR52A1, OR52E4, OR52N2, OR56A1, OR5AS1, OR5D13, OR5K4, OR5T3, OR6A2, OR6C6, OSBPL10, OSBPL11, OSBPL5, OSMR, OSTM1, OVGP1, OXGR1, OXSR1, P2RY8, P4HA3, PABPC1, PACS2, PADI1, PAEP, PAG1, PAGE1, PAK2, PAK6, PALB2, PALLD, PALM, PALM3, PAN2, PANK4, PAPOLA, PAPSS1, PAQR9, PARP16, PARP2, PBRM1, PCDHA6, PCDHGA2, PCK2, PCNA, PCSK4, PCSK5, PCYOX1, PCYT2, PDE12, PDE3A, PDE8B, PDGFC, PDK1, PDLIM1, PDPK1, PDXDC1, PDZRN3, PEBP1, PEX12, PEX13, PEX3, PEX5, PFDN5, PFKFB3, PGAP2, PGAP6, PGBD5, PGGT1B, PGLYRP2, PGRMC2, PHETA1, PHETA2, PHLDA3, PHLPP1, PHPT1, PIEZO1, PIF1, PIGB, PIGK, PIGO, PIGP, PIGQ, PIGR, PILRA, PINK1, PIP, PIP4K2B, PIP5K1C, PITPNM1, PKD1L2, PKP1, PLA2G12B, PLA2G2D, PLA2G2F, PLA2G6, PLD4, PLEKHH2, PLGRKT, PLIN2, PLK1, PLLP, PLTP, PLXNA2, PNLDC1, POF1B, POFUT1, POLD3, POLM, POLR2A, POLR2J3, POLRMT, POMT2, POPDC1, POTEF, POTEH, POTEJ, POU6F2, PPARGC1A, PPFIA2, PPFIA4, PPIAL4A, PPL, PPM1F, PPM1J, PPM1L, PPP1R12A, PPP1R15A, PPP1R17, PPP1R27, PPP1R3C, PPP1R7, PPY, PRC1, PRDM15, PRDM16, PREB, PREX1, PRG2, PRKACB, PRKAG3, PRKCB, PRKCD, PRKD3, PRKG1, PRKN, PRM2, PRMT6, PRMT9, PROC, PROCR, PRPF18, PRPF3, PRPF31, PRPF38A, PRPF6, PRPF8, PRR11, PRR13, PRR19, PRR30, PRRG1, PRSS33, PRSS35, PRSS36, PRSS37, PRSS55, PRTN3, PSAPL1, PSAT1, PSD, PSG3, PSMA2, PSMA3, PSMA4, PSMA5, PSMA6, PSMA7, PSMB1, PSMB2, PSMB3, PSMB4, PSMB5, PSMC3, PSMD1, PSMD11, PSMD12, PSMD14, PSMD4, PSMD6, PSMD8, PSMD9, PSME1, PSME2, PTAFR, PTCHD1, PTDSS1, PTDSS2, PTGER2, PTGER4, PTGES2, PTHLH, PTMA, PTMS, PTPA, PTPRB, PTPRC, PTPRG, PTPRH, PTRH2, PUF60, PUM2, PYGM, PYROXD1, QPCT, QRFP, RAB11FIP5, RAB21, RAB22A, RAB25, RAB27A, RAB27B, RAB2B, RAB32, RAB33B, RAB34, RAB35, RAB36, RAB37, RAB39B, RAB40C, RAB41, RAB5B, RAB5IF, RAB6B, RAB6C, RAB8B, RAB9B, RABAC1, RABGAP1L, RABL2B, RAC1, RACGAP1, RAD21, RAD23A, RAD23B, RAD54L2, RALGAPA2, RAN, RAP2A, RAPGEF4, RARRES2, RBCK1, RBM19, RBM34, RBM39, RBM46, RBX1, RCSD1, RCVRN, RDH16, RDH8, RECK, REEP1, REEP4, REM1, REPIN1, RERGL, RET, RETSAT, RFNG, RFPL1, RFWD3, RGL1, RGMA, RGPD5, RGR, RHBDL2, RHOT2, RIOK2, RIPK4, RIT1, RLN1, RMDN1, RMND5A, RNASE9, RNASEL, RNF114, RNF167, RNF182, RNF185, RNF43, ROBO1, ROR1, RPE65, RPL12, RPL13, RPL13A, RPL22, RPL23A, RPL29, RPL31, RPL35, RPL6, RPL7L1, RPLP2, RPS14, RPS15A, RPS3A, RPS4X, RPS5, RRAS, RRAS2, RREB1, RRM2, RRP36, RSBN1L, RSPO2, RTEL1, RTKN2, RTN4R, RTN4RL2, RTP4, RWDD1, S100A11, S100A14, S100PBP, SAMHD1, SARS2, SART3, SAT2, SCAF8, SCD5, SCGB1D1, SCGB2A2, SCO2, SCP2D1, SCRT2, SDC1, SDC3, SDHA, SDHAF3, SDHC, SDHD, SEC14L4, SEC24B, SEC61A1, SEC61B, SELENOO, SEMA3C, SEMA3D, SEMA6C, SENP5, SENP7, SENP8, SEPTIN12, SEPTIN14, SERAC1, SERHL2, SERPINA12, SERPINA4, SERPINA6, SERPINB7, SERPINB9, SEZ6, SF1, SF3A1, SF3B1, SF3B2, SF3B3, SF3B5, SF3B6, SFPQ, SFT2D2, SGCA, SGCE, SGO1, SGPP1, SH2D1A, SH2D3A, SH2D3C, SH2D4A, SHANK2, SHC1, SHISAL2A, SHMT1, SHMT2, SIGMAR1, SIK2, SIRAL1, SIRT1, SIRT2, SIRT3, SIRT5, SIX2, SLAMF6, SLC10A7, SLC11A2, SLC12A5, SLC13A1, SLC13A3, SLC16A1, SLC16A2, SLC17A4, SLC20A1, SLC22A23, SLC22A4, SLC22A5, SLC22A8, SLC24A1, SLC24A2, SLC25A1, SLC25A10, SLC25A12, SLC25A18, SLC25A3, SLC25A37, SLC25A4, SLC25A5, SLC25A6, SLC26A1, SLC26A5, SLC26A7, SLC26A8, SLC27A1, SLC28A2, SLC28A3, SLC29A1, SLC29A4, SLC2A8, SLC30A2, SLC30A3, SLC31A1, SLC34A2, SLC35A3, SLC35A4, SLC35F6, SLC35G3, SLC37A2, SLC38A10, SLC38A7, SLC38A8, SLC39A2, SLC39A8, SLC3A1, SLC4A1, SLC4A11, SLC4A1AP, SLC52A1, SLC5A3, SLC5A7, SLC68A1, SLC6A11, SLC6A14, SLC6A9, SLC75A1, SLC7A3, SLC8A3, SLC9A1, SLC9B1, SLCO1C1, SLCO4A1, SLCO6A1, SLU7, SMARCA5, SMARCD3, SMIM14, SMN1, SMR3A, SMU1, SNRK, SNRNP200, SNRPB, SNRPC, SNRPD3, SNRPE, SNRPG, SNU13, SNUPN, SNW1, SOD1, SOFU1, SORCS1, SOWAHB, SOX10, SOX13, SOX17, SPAG11B, SPANXD, SPATA25, SPATA2L, SPATA31G1, SPATA6L, SPEN, SPHK2, SPIN1, SPINK1, SPNS3, SPON1, SPP1, SPRR2B, SPTB, SPTLC2, SREBF2, SRF, SRPRB, SSC4D, SSUH2, SSX3, ST14, ST3GAL2, ST6GAL2, ST6GALNAC3, ST8SIA1, ST8SIA5, STAC, STARD4, STAU1, STEAP3, STK17A, STK25, STK39, STMN4, STRADA, STRN3, STT3A, STX1A, STX3, STYXL1, SULF2, SULT1B1, SULT1E1, SUMO1, SUN2, SUN3, SUOX, SUPT3H, SYCP1, SYNPO, SYNPR, TAC3, TACC3, TAF1, TAF11, TAGLN, TAGLN2, TAS1R2, TAS2R5, TAX1BP1, TBC1D17, TBC1D21, TBC1D23, TBCC, TBX4, TBX6, TCAIM, TCEAL3, TCEAL6, TCEANC, TCF25, TCF7, TCF7L2, TCHP, TCIRG1, TCP1, TEKT2, TENT4B, TEPSIN, TERF2IP, TESK1, TEX264, TEX36, TFDP3, TFF1, TG, TGFB1I1, TGFBR3, TGIF1, THAP1, THAP11, THAP12, THAP7, THEM5, THEM6, THNSL2, THRSP, TICAM1, TIGD1, TIGIT, TIMCC, TIMD4, TIMM10, TIMM10B, TIMM17B, TIMM29, TIMM8B, TIMM9, TIMP1, TINAGL1, TINF2, TIPARP, TKFC, TLE1, TLN1, TM2D1, TM4SF1, TM4SF18, TM9SF2, TMBIM4, TMCO1, TMEM106B, TMEM116, TMEM125, TMEM129, TMEM132D, TMEM134, TMEM143, TMEM164, TMEM170A, TMEM178A, TMEM200A, TMEM236, TMEM239, TMEM245, TMEM255A, TMEM266, TMEM40, TMEM71, TMEM80, TMEM86B, TMEM87B, TMPRSS11E, TMPRSS15, TMPRSS6, TMSB15B, TMT1B, TMUB1, TMX3, TNFAIP6, TNFRSF10B, TNFRSF11A, TNFRSF14, TNFRSF18, TNFSF11, TNFSF15, TNIP2, TNN, TNNI2, TNNT1, TNP2, TNXB, TOPBP1, TOR1AIP1, TOR1AIP2, TOR4A, TOX2, TP53AIP1, TPCN1, TPCN2, TPGS2, TPST1, TPT1, TPTE, TPX2, TRADD, TRAF7, TRAPPC10, TRAT1, TREM1, TRIM15, TRIM21, TRIM50, TRIM51, TRIM54, TRIM58, TRIM60, TRIM69, TRIM7, TRIM72, TRIP12, TRIR, TRIT1, TRMT1, TRMT44, TRNT1, TRPC7, TRPM1, TRPM7, TRPT1, TRPV4, TRPV6, TRRAP, TSACC, TSC22D2, TSLIG2, TSNARE1, TSPAN3, TSPYL6, TSSK1B, TSSK3, TTBK1, TTBK2, TTC1, TTC16, TTC8, TTF1, TTLL8, TUBB2A, TUBB4A, TUBB4B, TUBG2, TUFT1, TUSC1, TWSG1, TXLNG, TYMS, TYRP1, UBAC1, UBE2D1, UBE2M, UBE2T, UBL5, UBN1, UBQLN2, UBQLNL, UCHL5, UCN, UCP1, UCP3, UFSP1, UGT1A6, ULK2, ULK4, UNC93A, UPK2, UPK3BL1, UQCC5, UQCR11, URB2, UROD, USF1, USH1C, USP1, USP12, USP19, USP30, USP31, USP45, USP5, UTP25, UVSSA, UXS1, VAMP1, VANGL1, VAPA, VARS2, VAV1, VCL, VCX, VDAC1, VEGFC, VGLL4, VKORC1, VMAC, VPS39, VSIG1, WARS1, WAS, WBP2, WDCP, WDR26, WDR41, WFDC8, WNK4, WNT2, WNT3, WNT4, WSCD2, WT1, XAB2, XAGE2, XAGE5, XCR1, XKR6, XPC, XPNPEP3, XRCC4, XYLT2, YARS2, YEATS2, YJU2, YME1L1, YTHDC1, YWHAE, YY1AP1, ZAR1L, ZBED2, ZBTB32, ZBTB37, ZBTB40, ZBTB45, ZC3H8, ZCCHC4, ZCRB1, ZDBF2, ZDHHC6, ZFAND6, ZFYVE21, ZFYVE26, ZFYVE28, ZHX2, ZIC4, ZKSCAN8, ZMYM4, ZMYND12, ZMYND19, ZNF124, ZNF165, ZNF169, ZNF18, ZNF180, ZNF2, ZNF202, ZNF214, ZNF219, ZNF232, ZNF235, ZNF26, ZNF282, ZNF287, ZNF333, ZNF35, ZNF358, ZNF362, ZNF439, ZNF441, ZNF445, ZNF462, ZNF536, ZNF544, ZNF547, ZNF549, ZNF561, ZNF57, ZNF575, ZNF644, ZNF658, ZNF691, ZNF695, ZNF696, ZNF740, ZNF750, ZNF75D, ZNF782, ZNF789, ZNF79, ZNF8, ZNF81, ZNF85, ZSWIM2
Column: 1471-2105-14-308-S1.tsv--target_hgnc
Caption: confidence of the inflection time estimates at later times. Using these criteria, we found **1**  Additional file 1Table S1. List of 2190 siRNAs inducing a disruption of the cell cycle. The “Mitocheck.sirnaID” column indicates the siRNA IDs, as referenced in the http://www.mitocheck.org database. The “target.hgnc“ column indicates the HUGO gene symbol targeted by the siRNAs. The four next columns are the different times of disruption of the cell cycle induced by the siRNAs, in hours. The two next columns are the measured durations of the interphase and mitosis phases induced by the siRNAs, in hours  Click here for file

Paper: PMC3827932
